Paper: PMC13723717
Source: Rummagene, which extracts columns of genes from supplementary tables. Genes are given as human symbols even where the study used another organism, and not in the table's order.

Column: ADVS-9999-e78450-s001.pdf-4-Table_S2_Summary_of_NPC_samples_for_spatial_transcriptomics
Genes (8): IL24, KLF6, ST7, CADM1, CD82, CDK2AP1, ST18, DENND2B

Column: ADVS-9999-e78450-s001.pdf-28-Unnamed_0
Genes (11): TMEM190, MORN5, C22orf15, ECRG4, CLXN, ZMYND10, CIMIP1, SRD5A2, C7orf57, WDR38, SNTN

Column: ADVS-9999-e78450-s001.pdf-28-Unnamed_1
Genes (12): CEACAM6, LIPH, TMPRSS11B, HOPX, GPRC5D, ATP12A, A2ML1, SPINK5, UPK1B, CEACAM5, SPRR3, LMO7

Column: ADVS-9999-e78450-s001.pdf-28-Unnamed_2
Genes (14): VSIG2, SPRR1B, NCCRP1, KRT78, SPINK7, SPNS2, C6orf15, PRSS27, MAL, TGM7, SPRR2A, NDRG2, PSORS1C2, C15orf62

Column: ADVS-9999-e78450-s001.pdf-29-GPNMB
Genes (12): RPS27A, RPL13, ATP5MC3, RPS6, COX5B, ARPC1B, RPL41, HSPB1, PTMA, BTF3, COXFA4, OAZ1

Column: ADVS-9999-e78450-s001.pdf-29-RPL36A
Genes (14): NKG7, RPL26, ARHGAP15, TMSB4X, FBXL7, WIPF1, CD44, SDK1, RPS29, RPS11, PPP1R16B, THEMIS, TENM4, PTPRC

Column: ADVS-9999-e78450-s001.pdf-29-PRTG
Genes (13): NIBAN1, TYMP, ARL15, UBE2E2, MEGF10, SET, RNF152, KYNU, IL15, TXNL4A, SINHCAF, RNF145, RPS4Y1

Column: ADVS-9999-e78450-s001.pdf-29-WDR49
Genes (10): PUM1, IFI27, ANXA1, PPM1L, MT-CYB, SEMA6D, RBFOX3, FAF1, TMEM108, CACNA2D1

Column: ADVS-9999-e78450-s001.pdf-29-EPIC1
Genes (9): WIF1, GNGT1, IMPA2, NKAIN2, CCDC190, BRDT, AKR1B10, MGST1, AQP3

Column: ADVS-9999-e78450-s001.pdf-29-EEF1A1
Genes (14): C11orf98, CDKN1A, PLA1A, BRD2, BOLA2, TNFAIP3, HLA-DQA1, ACTG1, ATF3, NPM1, PNRC1, ZFP36, HSPA8, PPP1R15A

Column: ADVS-9999-e78450-s001.pdf-29-PLAUR
Genes (14): SOD2, S100A6, PLA2G2F, KRT6B, IL36RN, RNASE7, SERPINB1, SERPINB3, IL1RN, HEPHL1, DEFB4A, PLAU, DEFB4B, SERPINB7

Column: ADVS-9999-e78450-s001.pdf-29-ARMC3
Genes (13): TPPP3, SPMIP6, ADGB, AKAP14, HOATZ, CIMIP2B, ANKRD66, C6orf118, STMND1, CAPS, DYNLRB2, CFAP73, FAM216B

Column: ADVS-9999-e78450-s001.pdf-29-ENSG000002912_82
Genes (12): PLAC8, H2AJ, SCEL, VGLL3, TMPRSS11E, FAM3D, TGM6, UTRN, BCAT1, EMP1, MALL, PRSS27

Column: ADVS-9999-e78450-s001.pdf-29-FAM25A
Genes (13): PSCA, RNF39, ANXA9, LGALS3, KRT80, CST6, S100P, C1orf116, H2AJ, TP53INP2, COXFA4L3, VGLL1, AVPI1

Column: ADVS-9999-e78450-s001.pdf-30-Unnamed_0
Genes (14): HLA-A, LGALS1, KRT5, S100A14, ATP5F1B, PA2G4, ENO1, ALDH2, PKM, GSTP1, LDHA, PARVB, EEF1G, EEF1D

Column: ADVS-9999-e78450-s001.pdf-30-Unnamed_1
Genes (13): CD3D, TOX, RPL21, RPL28, ARID1B, SKAP1, RPS13, CD52, LDLRAD4, CD2, FMO3, CD96, DISC1

Column: ADVS-9999-e78450-s001.pdf-30-Unnamed_2
Genes (12): SIL1, SRSF9, CHI3L1, ISOC1, CCND2, ROBO1, TM7SF3, RPL15, NDUFV2, NLGN4Y, BCL2, PLTP

Column: ADVS-9999-e78450-s001.pdf-30-Unnamed_3
Genes (11): MT-CO1, HMGA2, KCNB2, DRC8, SELENOM, NOVA1, SERPINE2, MLF1, ST6GAL1, SMYD3, KREMEN2

Column: ADVS-9999-e78450-s001.pdf-30-84
Genes (14): PTHLH, MAGEA6, FABP5, MAGEA1, YWHAZ, GTSF1, MAGEA3, SOX15, ALDH3A1, LY6K, GSTA1, CD177, MAGEA12, PITX1

Column: ADVS-9999-e78450-s001.pdf-30-Unnamed_4
Genes (13): SORD, EEF2, CXCL3, UBC, CLDN4, ZNF296, RPL18, ZFP36L1, TUBB4B, EIF1, RPL6, DNAJC12, NACA

Column: ADVS-9999-e78450-s001.pdf-30-Unnamed_5
Genes (12): IFITM1, ADAMDEC1, S100A11, KRT17, APOBEC3B, IFITM3, HBEGF, ANXA1, BMAL2, S100A10, TJP2, SAA1

Column: ADVS-9999-e78450-s001.pdf-30-Unnamed_6
Genes (11): CFAP221, TUBA4B, DNAI1, CCDC78, CIMAP3, CCN2, MS4A8, DYNLT5, CAPSL, CCL15, LRRC46

Column: ADVS-9999-e78450-s001.pdf-30-Unnamed_7
Genes (13): STN1, TRIML1, C19orf33, PRSS22, SCNN1A, NDRG2, RHOU, IRAK4, KRT6A, S100P, S100A10, CLDN7, FETUB

Column: ADVS-9999-e78450-s001.pdf-30-Unnamed_8
Genes (13): CSF2RB, EMP1, SPRR2D, GPRC5A, H1-0, RNF222, PRSS22, KRT23, TIMP2, GCHFR, IL36RN, SLC25A23, SPRR3

Column: ADVS-9999-e78450-s001.pdf-31-TUBA1B
Genes (5): UBB, STAR, RPS20, ATP5MF, POU6F2

Column: ADVS-9999-e78450-s001.pdf-31-DNM3
Genes (5): AKT3, UBE2E1, MEGF11, RBBP8, ATP1B1

Column: ADVS-9999-e78450-s001.pdf-31-AKT3
Genes (6): MT-CO2, CFH, MET, BAZ1A, MCL1, SDCCAG8

Column: ADVS-9999-e78450-s001.pdf-31-S100A6
Genes (5): LYPD3, KRT5, TACSTD2, TPD52L1, SLCO1B3

Column: ADVS-9999-e78450-s001.pdf-31-OCA2
Genes (5): JUNB, DNAJA1, RPS10, NFKBIA, FOS

Column: ADVS-9999-e78450-s001.pdf-31-KRT6A
Genes (6): FTH1, SLPI, SFN, LCE3D, PHLDA2, CSTB

Column: ADVS-9999-e78450-s001.pdf-31-HYDIN
Genes (6): STRIT1, CFAP90, TSPAN1, RSPH9, CNGA3, RGS22

Column: ADVS-9999-e78450-s001.pdf-31-LINC01405
Genes (5): EPS8L1, SERPINB7, LMO7, GDA, KIFC3
